Paper: PMC9134798
Gene lists read by software from the paper's tables and supplementary files (Rummagene). Names were converted to human gene symbols, whatever the organism studied; row order is not kept.

Column: HEP4-6-1467-s006.xlsx-Tabelle1-Supplementary_Table_7
Caption: in the HCC developing cohort and 52 genes in the cirrhosis cohort (Supporting Tables **S7**)  Table S7  Click here for additional data file
Genes (82): ACVR2A AGK ALK ARID1A ASXL1 BNIP3 CALML5 CAPN2 CASP7 CDH1 CDKN1C CNOT10 COL27A1 CTNNB1 EIF2B4 EP300 ETV1 FGF22 FGFR4 FLT1 GNAQ GNG12 GRB2 GSK3B GZMB H3-5 HDAC1 HDAC2 HGF IL7R JAG1 JAK1 KDM5C KMT2D LTBP1 MAP3K5 MAPK1 MAPK3 MAPK8 MCM2 MED12 MMP3 MRM2 MRPS5 NCOR1 NF2 NFKB1 NOL7 NOTCH1 NSD3 NUBP1 PDGFRA PIK3CA PITX2 PLA2G4F PLD1 POLB POLD4 PPP2CB PRKACA PRKACB PRKAR2B PRPF38A PTEN PTPN11 RB1 RBX1 RPS27A SAP130 SETD2 SF3B1 SIN3A SKP1 SMC3 SP1 STAG2 TBL1XR1 TET2 TLX1 TP53 USP39 XPA

Column: HEP4-6-1467-s009.xlsx-Sheet1-Supplementary_Table_9
Caption: found 17 mRNAs out of 82 mRNAs that paired significantly with miR‐579‐3p (Supporting Table **S9**)  Table S9  Click here for additional data file
Genes (17): ALK ASXL1 CALML5 FLT1 GRB2 GSK3B GZMB H3-5 IL7R JAK1 PIK3CA PITX2 PLA2G4F PRKACA SAP130 SIN3A STAG2

Column: HEP4-6-1467-s014.xlsx-Tabelle1-Supplementary_Table_8
Caption: HCC developing cohort and 52 genes in the cirrhosis cohort (Supporting Tables S7 and **S8**)  Table S8  Click here for additional data file
Genes (52): ASXL1 CAPN2 CASP7 CDKN1C COL27A1 COL4A5 DHX16 ETS2 FLT1 GNG12 GPC4 GRB2 GZMB H3-5 HDAC2 HDAC4 HRAS ID4 ITGA3 LIFR LTBP1 MAPK1 MAPK3 MAPK9 MED12 NCOR1 NOL7 NSD3 NTF3 PBX1 PDGFRB PIK3CA PLA2G4A PLAT POLD4 PPP3CA PRKACB PRKAR2B PRPF38A RAD21 RB1 RPS27A SF3B1 SKP2 SMC3 SP1 TBL1XR1 TCF3 TCF7L1 TGFBR2 TP53 USP39
